Paper: PMC11727865
Gene lists read by software from the paper's tables and supplementary files (Rummagene). Names were converted to human gene symbols, whatever the organism studied; row order is not kept.

Column: jdb-12-00034.nxml-Table_2-Gene_Symbol
Genes (25): CFAP65 NAT1 ICAM5 BMP1 ALPP ICAM1 MAP2K3 ICAM4 SPATA17 NOS3 TP53 ZNF717 OR4C3 NPPA GNB3 SELE RBP2 MTHFR AEBP1 CAMK1D PDE4DIP UBE2NL ADD1 TLR8 SERPINE1
